Source: Rummagene, which extracts columns of genes from supplementary tables. Genes are given as human symbols even where the study used another organism, and not in the table's order.

Genes (196): UBE2S, PRRG3, ZNF382, ARK2N, KCTD2, RAB26, GSKIP, DTWD1, TOX4, BAHD1, RAP2A, WDR45, NELL2, PPP1R9B, ZSWIM4, NLRP2, GAS6, TMEM59L, RNMT, TMEM191B, RTF1, XYLT2, PBX4, ZNF630, TM9SF4, HAUS2, DACT3, ADAMTS5, ATP6V0C, STOML1, GART, ZFP90, PITPNM1, EIF5, DCUN1D2, MMP15, COASY, KCTD1, LRFN1, ZFY, NONO, SLC39A6, PI4KA, CLCN7, CLEC16A, ASMTL, DBP, OCRL, UBE2L5, MAGED4B, ZG16B, NSDHL, ZNF223, WASF3, ATP2A2, STK35, PAFAH1B3, AHSA1, EIF2S3, ACTR6, PDHA1, CUX2, CTXN1, GSK3A, VPS39, P2RX5, EARS2, BORCS8, GDPGP1, CNMD, BLOC1S3, RASD2, TVP23B, NIN, GPRASP2, CA7, SEC23B, BAIAP2L2, YWHAB, NETO1, PALM3, XBP1, DNAJC28, ZNF574, NUDT11, SRC, SPRY3, EIF4ENIF1, TMEM117, IKBKG, PRPH, DCAF4, ABCA3, CACNG7, CBFA2T3, PNPLA5, CDC50B, MPP3, ZNF213, FERRY3, ANAPC7, GEMIN4, MYPOP, PTPRS, PDCD7, PDXK, PPTC7, HCN2, FBXL16, SGSH, TIGAR, ARNT2, NPTX1, TUBB3, DENR, PGAP3, ZNF317, OCEL1, AP2A1, FOXRED2, TP53RK, SLC22A17, AP1M1, CCDC120, MACROD2, CA11, ZNF780B, ARHGDIG, PABPC1L2B, SOHLH2, DHRS13, MBOAT7, CLTCL1, LIN7A, SRXN1, MXRA7, GATD3, ADCYAP1, KCNC3, CAMTA2, BIRC2, HS3ST4, GPR173, ITFG1, CALCOCO1, ALOXE3, GABRB3, PRPF40B, HES7, CRTC1, CAMKK2, ZNF132, U2AF1, CORO1C, MYO5A, TPSB2, UNC79, CBX6, TRIM37, MAP2K4, MEX3B, MSL1, SELENOV, MLLT1, CHIC1, TMEM200C, TLE6, CD27, FXYD7, SHC2, RBFA, SIN3B, FOSB, KCNJ4, ATP1A3, JOSD1, NOTUM, ZNF575, EVPL, ABCC1, HTR2C, TTC9B, NF1, LINGO3, RBBP7, SLC7A6, TTC8, BCL11B, ZC3H12B, ANO4, ZNF569, ZFP1, RPS6KA5, SLITRK4, SHISA9, TNFSF9
Column: elife-70779-fig8-data2.xlsx-Raw_enrichment_results-Unnamed_1074
Caption: of the adjusted p-value of each term. See also Figure 8—source data 1 and **Figure 8—source data 2**  Enrichment results of the genes in the consensus module (colored ‘turquoise’)

Genes (201): SUGP2, CDH3, GPRASP3, MADCAM1, KIF3B, LENG9, DYRK1B, KREMEN1, CILP, TDP1, GAS6, GPR68, UPK1A, MOCOS, DNAL4, PPFIA2, PDGFD, RNF157, NELL2, GPR12, TMPRSS9, ADAT1, CBX5, SH3KBP1, FAIM2, ATP2A3, ST8SIA5, ABHD8, AFF2, PTGR3, ZCCHC18, RMI2, RBM23, TMEM62, CUX2, EXOC3L2, LPIN2, SLC25A23, CASKIN1, GABRQ, SACK1G, PRMT7, ARMC7, GSPT2, SLC16A2, CDH2, ZNF570, SMG8, LRRC4B, CCNA1, ABHD12B, RPUSD2, EPS15L1, DOP1B, RAC3, ITPKA, PLD3, NOMO3, SVOP, SPATS2, CACNG8, FLRT3, CYP46A1, PPP5C, SUMO3, KCTD17, RPH3AL, DEF8, PCDH8, PRR19, CAMSAP3, HEMK2, NHSL2, OCEL1, GDE1, MSL1, FAM156A, RPTOR, GPN3, ADNP2, FTSJ1, PABPC1L2A, ZFY, MAPK8IP3, RAD51AP1, LHB, STS, MRTFB, ZNF106, SULF2, RDH13, ARHGAP36, PNPLA3, TIMM22, SAFB, RRAD, PHKB, POLRMT, ZNF628, PTPRM, PALM3, CACNA1G, XYLT2, FLYWCH1, DKC1, JMJD6, SEZ6, SYT16, LRRC37B, SLC38A1, PAFAH1B3, REPS2, BLCAP, ZFP92, ELAVL1, SCRT2, TSPYL2, GNG13, CFAP20, PGAP6, ZNF774, GABRA5, YWHAH, MLX, OR7D2, TMEM184B, RAPGEFL1, ATF5, ANAPC7, ZNF778, CCNF, ZNF235, SEPTIN5, TM6SF2, AIRE, UBFD1, RNF34, FLRT2, TMC2, ZFYVE1, MBOAT7, DGCR2, XRCC1, SLC5A3, WDR44, SLC24A3, CFAP410, ZNF829, ZFP3, ARHGAP44, AP1B1, CA11, RTN2, UBE2I, VAMP1, TOMM34, GNA11, BRAP, RRP1B, STRN4, VAMP2, GNPTAB, ASB2, WDR45, AP1G2, CCDC62, PARN, CEMIP, GRIK5, EID2B, TIMM50, PDPK1, SLC26A11, ZNF519, HSPH1, FERRY3, ARPP19, ZNF780A, CRTC1, TRMT61A, CHAMP1, ZNF263, PVALB, AR, MAGIX, ISLR2, PDK3, DEDD2, SLC27A2, ZNF324B, ZNF14, GSG1L, ACY3, EFL1, PTPRA, SNAP29, IPO5, VRK1, MPP2, CBX7, PRKACA
Column: elife-70779-fig8-data2.xlsx-Raw_enrichment_results-Unnamed_1075
Caption: of the adjusted p-value of each term. See also Figure 8—source data 1 and **Figure 8—source data 2**  Enrichment results of the genes in the consensus module (colored ‘turquoise’)

Genes (200): TLNRD1, DCTN5, CCNDBP1, CLEC4G, GAL, GRIK1, CHAMP1, RIOX1, UBE3B, B4GALT6, TMEM145, TRIM9, AMIGO2, HECTD4, ZNF93, IFFO1, CACNA1G, CFAP61, PITPNM3, GPN3, LTK, RAD51AP1, PCSK2, CLCN4, TEDC2, MLST8, ZNF559-ZNF177, GNB1L, FLYWCH1, BABAM1, PGK1, FAHD1, CTIF, GABPB1, PARP2, CELF5, SYP, FAM216A, RAD51, CHAF1B, KCNJ4, COX10, EPS8L1, LONP1, CITED1, TRPM2, NPIPA2, CYP1A1, RTL6, CFAP410, ERCC2, EML1, SLC25A42, SMPD3, FKRP, ZNF574, ZNF174, BAIAP2, IDS, BCL11B, RTL5, ZNF585A, GRIA4, NPIPA7, NOMO1, PRMT5, CSNK2A2, SYT3, PFAS, FHOD3, XK, HCN2, LSM12, GIT1, PCDH20, PRKACA, PARPBP, ZNF66, FUT1, CCDC106, MAP1LC3A, PSMC4, EPN1, EIF1AX, NNAT, BAG5, CARMIL3, ZCCHC12, FGF22, BRAP, AP1B1, CA10, SLC38A1, MYZAP, SLC35E1, TK1, OPA3, MAGIX, PWWP3B, GDPD1, ARMC6, NPTXR, PSMC1, SBK1, VPS53, FASN, SLC9A5, RAB12, CDC6, B3GLCT, GALC, BAIAP3, DYRK1B, KCNH3, CCDC88C, GTPBP3, ZNF285, SLX9, STK24, NSDHL, UBE2G1, USP12, CACNA1H, GATD3, RHOT1, RSPO4, HIPK4, ABCB9, ZNF473, NDUFA9, BEX1, RACGAP1, REXO5, CCNP, ARVCF, MAP2K1, C2CD4C, VAT1L, GSK3A, GGA3, KREMEN2, MTHFD1, OTUB2, ZNF324, TMPRSS6, PPP1R13B, RETREG3, PJA1, PDE1B, BRCC3, SYN3, KDM2B, P2RX6, SCML2, PORCN, LENG9, IQSEC2, SLC6A15, RAPGEFL1, UBE2O, PIGT, MBOAT7, SLC25A15, LIN7B, GNRH2, IRGQ, ENDOV, KCNG2, ADAMTS10, DDX3Y, PIGQ, THOC5, UNC45A, PNMA8C, B9D1, LRRC57, DLGAP1, NLRP2, NAP1L2, PROSER3, ABR, EPB41L3, ADGRL1, FAM156A, ATP2B3, GNG7, KCTD17, TANGO6, HS6ST2, NDEL1, MEGF8, CPNE7, LONP2, KCNB1, ESCO1, CRB3, SNN, GABRG3, SYNGR1, CPEB1
Column: elife-70779-fig8-data2.xlsx-Raw_enrichment_results-Unnamed_1076
Caption: of the adjusted p-value of each term. See also Figure 8—source data 1 and **Figure 8—source data 2**  Enrichment results of the genes in the consensus module (colored ‘turquoise’)

Genes (207): RHOF, PPTC7, SLC25A42, KLHL33, NDUFA9, CITED1, TESMIN, GAREM1, AMIGO2, TMEM74B, PPP1R13B, SUMO3, CELF4, PGS1, DBNDD1, DDX3Y, CACNA1F, DHDH, GIT2, ZSCAN5B, ARHGDIA, PLD3, SIPA1L3, PNMA8A, TXNDC11, ZBTB25, PKMYT1, RPH3A, ZNF780A, NPTX1, NIPSNAP1, MAP1S, ALDH1A2, HAPLN4, CA10, FZR1, ZNF582, PITPNM2, FAM216A, TRIP11, TMLHE, KLK7, NKRF, POLR3F, SPATA7, PABPC1L2B, DYM, GINS3, NDEL1, STARD5, AVP, PARP2, SYP, ZNF597, MAGED2, AKAIN1, RPS6KA6, ADARB1, TMPRSS6, TSPAN19, LRRC36, AP3B2, TUBG1, KCNA1, SSTR3, RAB40C, PIANP, SLC1A6, GPR173, NALF2, HLCS, MSANTD4, MEIOB, MEGF8, RDH13, RPS6KA3, KIAA0753, PRR36, ZSCAN29, PPP1R12C, APBA2, PDXDC1, ADSL, PHLDB3, ZBTB45, TPSB2, ZNF180, G6PC3, ZNF681, AIRE, COX11, NT5DC3, SULT1A2, THOP1, OPA3, PRPF40B, HAP1, TMEM185A, PDZD4, SLC7A4, RALBP1, NOMO1, SLC66A2, CDYL2, EVL, VSTM2L, INSM1, TTC5, CRK, LDAF1, CBX7, TBC1D25, MLLT1, PPP1R1A, GRB2, MISP, TUBB4A, POLRMT, SLC47A1, RCCD1, DMXL2, ZNF569, CBX6, WFDC2, TDRD9, ZWILCH, ACOT4, DEDD2, UBOX5, TMEM106C, DDA1, CIC, SPNS2, TOM1, LMAN1L, ADGRL1, ZNF682, GEMIN4, TCEAL1, HAS3, NEFH, HCCS, NLRP2, LENG9, RASL11A, VPS39, FGD1, SIM2, RHBDL3, GPC3, RMC1, ZNF286A, MYH10, PTGIS, GNG2, SPTBN4, CSNK1D, TIAM1, CPNE6, RNF128, GCHFR, SYTL5, CYP46A1, ZNF562, TMSB4Y, PNMA3, TMEM200C, N4BP1, CDKL5, KREMEN2, GARIN5A, TBC1D24, UNKL, KBTBD6, SHC2, JOSD1, SPATA2L, SLC16A2, ASIC1, KLHL1, ZNF222, GSS, PCCA, YPEL2, KIRREL2, RTL10, TANGO2, SIRAL2, PSMC4, MED26, C19orf73, NPAS1, GOT2, FANCA, MXRA7, CHP2, CALM1, FRY, HAUS2, WIPF2, QPCTL, PPP4R4, PGP, CDH24, AKAP8, ZFP90, CORO6
Column: elife-70779-fig8-data2.xlsx-Raw_enrichment_results-Unnamed_1077
Caption: of the adjusted p-value of each term. See also Figure 8—source data 1 and **Figure 8—source data 2**  Enrichment results of the genes in the consensus module (colored ‘turquoise’)

Genes (206): ZNF582, PDXDC1, TM6SF2, HOMER2, CENPN, KCNA5, HLCS, NF2, PRKCB, MAP3K10, SHFL, FASTKD5, SPRY3, HLF, PPTC7, MAP7D2, EPS8L1, FAIM2, ATP2A2, PKMYT1, PIP4P1, ZC3H7A, BCL7A, KBTBD7, SLX9, PIN1, HSD11B2, KLHL34, TTC7B, DLG3, KLK10, UBOX5, CUX2, CNFN, PDXP, RAB40B, MYPOP, PTPRM, CACNA1F, LRFN3, CLCN7, ASPG, THUMPD1, TUBG2, USP51, LOC122526780, TTC19, CHAC1, SYT5, ASXL3, RTN4R, HPRT1, PAFAH1B3, UTY, MFSD12, DEGS2, CFAP410, SSTR3, NDRG4, SLC32A1, PNMA8B, EML1, WIZ, SLC7A8, ZNF106, SLC25A17, CBX7, SPATC1L, GLOD4, KBTBD3, ESYT1, PARP2, LHB, THOC5, UBE2L3, FGD1, TMEM106C, PRPS1, FGF22, ARVCF, TDRD9, KLHL10, RIT2, HUNK, PLPPR3, QPCTL, CPLX3, SULT1A1, PNMA6A, ADARB1, PABPC1L2A, XRCC1, PNMA1, SLC35A2, SBNO1, DCAF11, DOC2B, LCTL, TUNAR, SPIRE2, DPF1, MAFG, CHTF8, TMEM38A, LTBP4, CCNDBP1, INSL3, HSP90B1, MCOLN1, CDR2, NEXMIF, ANKRD29, WDR24, MEX3B, LYSMD2, ZCCHC3, TDP1, PABPC1L2B, JMJD6, GALNT8, ZNF66, ACOT8, TIMP2, RORA, HSFX1, ZNF570, COL2A1, DTX1, PRC1, LGMN, PPP1R3F, SPATA2, EPB41L3, ENTREP2, MMP24, SNPH, KITLG, SMARCD1, TXNDC16, GAS7, PSPN, NF1, MIEF1, SEPTIN6, TUBGCP4, TGFBR3L, FLT3, SEC23B, AKAP5, IGHMBP2, TOM1L1, PPFIA3, GTSE1, DACH1, NLRC3, RNPS1, VSTM2B, ASPDH, PSMD11, ZNF285, KRT23, TRO, LIPG, ZNF667, BMERB1, TSPAN7, CDH3, DHX40, AKAP8, RPTOR, GSK3A, ZNF546, NALCN, ALOX15, NPTXR, UBE2I, ZNF554, GP6, HIPK4, HDAC5, KL, ZNF711, FOXRED2, FANCA, MSL3, SLC43A2, GALR2, CDH8, SYNGR3, VAPA, BORCS8, DNASE1L1, CLDN6, MADCAM1, ATP6V0C, TOMM40, BBC3, CBLN1, GTPBP3, RADX, PRDM15, AKAP10, SYNDIG1, PTMS, MYH10, RBFA
Column: elife-70779-fig8-data2.xlsx-Raw_enrichment_results-Unnamed_1078
Caption: of the adjusted p-value of each term. See also Figure 8—source data 1 and **Figure 8—source data 2**  Enrichment results of the genes in the consensus module (colored ‘turquoise’)

Genes (209): ELFN2, MTRF1, PPP1R16B, SCO1, MYO5B, BRAP, NBEA, PPP1R3E, FBXL16, RPS6KA6, ATP6AP1, TRPM2, TUBGCP4, CCNP, MMD, EVL, ZNF219, AAGAB, IRGQ, TANGO6, ZNF430, CANT1, NUMBL, USP22, ULK3, TPCN2, PALM, NOL4, PNMA6F, CIC, SLC16A2, UNC13A, ADNP2, HCN2, TMOD2, ZMYM3, SIRPA, CENPV, CTXN1, CBX7, GLTPD2, B3GNT4, SYNGR1, CDK5R1, SLC24A3, RCVRN, RDH13, LRRC37B, PSMC1, EPS15L1, CCR10, ARK2N, WIZ, RALBP1, SLC7A1, ZNF470, SLC37A1, ZNF667, AMER1, PIP4P1, CACNA1I, CALM3, FASTKD5, SLX4, CERK, PHLDB3, GOT2, TP53BP1, VPS33B, RPS6KA5, PCBP3, RNF41, AP1M1, PEX26, PIK3R2, ABCC1, SIPA1L3, TMEM200C, MRM3, FGF14, KCND1, TANGO2, ATP6V0D1, RBM12, CLPTM1, DDX55, TBCD, COL2A1, BAIAP3, SIN3B, ANAPC7, HLF, EPS8L1, ZFY, NRSN2, ASB8, RSL1D1, UPF3B, ICAM5, RNF157, BAIAP2, PDPK1, CAMSAP3, ZKSCAN2, SPTB, MED31, KRT17, ACLY, TTC9B, SLC25A41, YJEFN3, ATP6AP2, PVALB, ABCA3, GLT8D2, ZNF180, USP27X, NSMCE3, KCNA1, ALKBH6, CLTC, CUX2, TLN2, UTP4, NIPSNAP1, DDRGK1, ADNP, TCF25, CD27, RNF128, ZSWIM3, SCARF2, ZNF57, ZNF213, ASPG, NAPG, MAP3K10, HAPLN4, EIF2S3, CEP170B, LIN7B, CLDN6, CABP7, CDH13, ADARB1, NAP1L3, SLC17A7, PABIR2, LRRC57, PKD1, REXO5, GPR162, NOTUM, USP51, CCNE1, PYGB, GCAT, CNKSR2, EIF3C, MAPK8IP3, CHP1, IPO4, MIS18A, PRR19, RRN3, MZT1, MAMLD1, CPEB1, NAP1L2, RILP, ST13, CHGA, CABYR, HEATR3, NTHL1, NOVA2, GPR137C, FRMPD4, DDX54, SPTBN4, C14orf132, TSC22D3, PIP5K1C, PPP6R1, NUDT4, LETMD1, MGAT5B, MAGED2, BEAN1, SPIRE2, RACGAP1, BTBD1, CATSPERG, IGLON5, AZU1, DMWD, MEIS3, ASB16, LIAT1, DYRK1A, AASDHPPT, WARS1, PPP1R12C, PPP1R3F, YPEL1, ANGPTL6, LRRC4B, HS3ST2, ZNF410
Column: elife-70779-fig8-data2.xlsx-Raw_enrichment_results-Unnamed_1079
Caption: of the adjusted p-value of each term. See also Figure 8—source data 1 and **Figure 8—source data 2**  Enrichment results of the genes in the consensus module (colored ‘turquoise’)

Genes (202): PCBP3, ZNF529, C19orf73, ANKRD54, MAB21L1, VAMP1, RPA1, ADAMTS10, ZNF235, COL6A1, NPIPA5, BRAP, PRPSAP1, KLF5, TMEM145, STK35, GNAL, CILP2, PDK3, ZFP28, PTRH2, NECAB2, DLG3, GGN, CTSA, TXNRD1, MGAT3, ZFP92, ZG16B, PRR36, SLC35E1, XKR7, EGLN2, SYNGR1, SLX9, GPN3, KCNJ12, DNAAF9, HAS3, ANO1, NIP7, VPS33A, PNMA8C, LIN52, GRIPAP1, ASIC1, MINK1, ACSL4, CDKN2D, TPM1, CHIC1, SUPT16H, PFKM, MAP1S, ICAM5, PCP4, USP31, POLRMT, L3MBTL2, PAFAH1B3, PVR, UBQLN2, MED16, USP51, PPP1R12C, RITA1, ZNF77, ADSL, CNTNAP1, NUDT10, PKD1, GEMIN4, HS3ST4, C15orf61, PPM1F, CPT1C, HAP1, CSRNP2, ZNF219, CFAP61, CCDC184, SLC25A23, KCNH4, AHNAK2, TRAP1, DIAPH2, CASK, MBD1, TOX3, HAS1, GDI1, BRSK1, MRPL42, TRIB3, PBX4, ADPRM, MC1R, CTCF, NAP1L3, AP3B2, SLC22A17, CMTM4, SV2B, MISP, TCF25, KCNA5, GPR68, TM6SF1, RAB3A, TSHZ3, C2CD4C, ARHGAP44, SHANK1, KATNAL1, NOG, TIMM22, FAHD1, MAP1A, CCDC92, PPP1R37, CALM1, GPX2, WDR4, AP1M1, RTF1, GABRQ, KLHL22, MMD, KLHL34, NOMO3, CDH8, SMIM17, PTPRM, CASKIN1, TUBA8, MAPRE2, PGS1, HECTD4, RBFOX3, HTR2C, DEGS2, NONO, GSPT1, USP27X, TMEM255A, BOLA2, ZNF213, KCNG1, MATK, NF2, ANKRD52, ZNF575, GOLGA8H, RAC3, TBC1D22A, RHOT1, CATSPERG, ZNF263, GNPNAT1, FSCN2, SMIM10L2B, GUCY1A2, TAF4B, CCDC157, DACT3, ARK2C, URB1, WDR25, KCTD17, OCEL1, ASIC2, HAUS2, CLUL1, VAPA, TEX30, GLRA2, DGKH, MOAP1, LEO1, LDAF1, RLIM, CCNF, ZNF714, PHF20, TP53BP1, GSKIP, TTC9B, ATXN7L3, ZNF74, ZNF287, PLD3, CACNA1H, SACK1D, C17orf100, SYT5, FAM219B, GMPR2, UNKL, MYPOP, SLC8A2, TMEM179, P3H3
Column: elife-70779-fig8-data2.xlsx-Raw_enrichment_results-Unnamed_1080
Caption: of the adjusted p-value of each term. See also Figure 8—source data 1 and **Figure 8—source data 2**  Enrichment results of the genes in the consensus module (colored ‘turquoise’)

Genes (204): EARS2, KANSL2, HAS1, TOMM40, FAM133A, MIEF1, TTC7B, JAG2, CCDC144A, SHISA9, MAP2K5, SMARCD1, AP2A1, ZNF682, ZNF233, ADARB1, SYNJ1, DTX1, TIMP2, RAB2B, EIF3L, RABGGTA, BAIAP2L2, CRYM, PPP2R1A, BEGAIN, CD27, TM9SF4, ASGR1, PGK1, NOG, MAP1A, TEDC2, NTN4, SLC38A8, KRABD4, RHBDL3, XRCC1, ADISSP, RUNDC3A, CA7, DCLK1, NOS2, UBE2L5, ATCAY, SYT5, ZMYM3, DENR, RAB15, APPBP2, MAP2K4, CARM1, U2AF1, WARS1, XK, AKAP11, ACLY, SUPT16H, CABP7, PDE4A, KDM8, TIGD7, SYNDIG1L, PGBD4, SMIM10L2A, GLOD4, CCNP, HECTD4, SPTBN4, ZNF335, TMEM145, POU6F1, MBTPS2, SCARF2, TUBB3, C1GALT1C1, RTN4RL1, DGKE, PPIP5K1, MEIOB, RTL9, ATRN, ATP9A, ST8SIA2, ELAC2, MLST8, ST8SIA5, INO80C, CHMP1B, SULT1A4, COASY, ASB8, CBX4, EPS15L1, ITPKA, MGAT3, CS, MAPK6, KCTD1, DDX3Y, PNMA8B, KCNN1, CRB3, RTL5, BECN1, SPIN3, VRK1, MED26, COL6A1, HOMER2, C17orf107, PRDM15, TMEM62, CARMIL2, DRP2, GGN, BEAN1, PLBD2, SLC16A2, ZNF592, RSPH14, EID3, FLYWCH1, CEP170B, SKA1, FASN, MPPE1, EFNB2, SSBP4, NUDT11, ADCY9, PBX4, NUMBL, TMC2, CA12, FAM216A, SEC14L6, SMIM17, MAPK8IP3, AKAIN1, RANGAP1, NOVA2, SHANK2, UBR7, ZNF493, RYR1, GTPBP3, ZNF263, BMERB1, TLE5, CYGB, KPTN, ARHGDIA, STRN4, PNMA3, TGFBR3L, WDR44, AP1S2, TERF2, IFFO1, ZNF317, CASKIN1, ZNF382, KISS1R, GNB3, SLC25A17, CSNK2A1, SSTR3, ZNF835, PPP6R1, INSM1, MEGF8, ANKRD27, IL11, RPP25, UCHL3, DGCR6, B9D2, TAFA5, FGF22, NUDT10, AP1G2, CYP2A6, ATP2B3, UBL4A, RPGRIP1L, SHC2, RAB12, PI4KA, PPFIA3, ALKBH8, EPB41L1, SPATC1L, MC1R, TPSB2, CHTF8, CCDC88C, MAGIX, AZU1, TOP1, ZNF830, BMP4, NKPD1, CRK
Column: elife-70779-fig8-data2.xlsx-Raw_enrichment_results-Unnamed_1081
Caption: of the adjusted p-value of each term. See also Figure 8—source data 1 and **Figure 8—source data 2**  Enrichment results of the genes in the consensus module (colored ‘turquoise’)

Genes (202): ZNF569, DPH1, CAPN12, PALM, UNC13A, WDR25, MEGF8, RLIM, MAFG, CDKN2D, RALBP1, NMRK2, GSPT2, HERC1, AFG3L2, AHNAK2, NOP9, TBC1D24, CLPTM1, ELFN2, HSPH1, ZNF430, PNMA6A, DIAPH2, IFNAR1, GNB5, RRP1B, NPIPA7, PIANP, RRN3, ABCB9, ARHGAP44, SPIN2B, CKMT1B, SKOR1, CDC25B, SYP, SPRED3, ZNF610, UBE2S, OR2C1, BLOC1S3, TMSB4Y, MEIOC, TUBB3, CSNK1D, UTP4, NUDT11, PGP, TOX4, FAM174B, CANT1, NAPB, LIG3, CTXN1, DDX54, SLC16A8, ZFP64, CYP2A7, ELMOD1, CORO7, PCNT, ST13, PNCK, YIPF2, DEF8, NOP56, GNAZ, KREMEN2, GNA11, ELL, EEF2K, HTR2C, FAHD1, DESI1, EIF2S3, NOPCHAP1, CCDC157, AMDHD1, ZNF575, CCDC184, USP5, PABPC1L2B, RILP, CCNDBP1, SMARCA1, PLD3, PPTC7, PGRMC1, SLC12A6, SLC39A6, CDH2, SYNGR3, SLC4A8, LTK, EPB41L3, AKAP1, LETMD1, DLGAP4, TFF3, VMA12, SLC17A7, LTBP2, TMEM38A, ZNF714, TBC1D16, CACNA1I, ZNF229, FTO, LTBP4, SLC9A7, C17orf75, RBBP7, TDRD12, CALM3, PLD6, RPS6KA5, IGFL4, CMTM1, RPH3A, SPRYD4, VAMP1, TMEM184B, IKBKG, SNAP29, ZNF385C, DYNLT3, ZNF208, PCBP3, NUDT14, MED16, BRSK1, LMO7, PTPRT, TLK2, IRGQ, PARD6A, NALF1, CDH22, ATF5, SERP2, ADISSP, KLHL22, DLK1, COX10, MLX, NHSL2, OR7D2, UBE2I, ZNF711, PPP6R1, TIGD7, MXRA7, CACNB3, NAPA, DGCR2, TNFSF9, BTBD1, DGKE, MIEF1, PEG3, MAST3, UNC79, ATP1A3, SCAMP5, PTGES3L, SOHLH2, AFF2, CDKN3, LGMN, MRM3, OSBP2, KIF3B, KRTAP5-7, MLST8, SCARB1, NOB1, PPP2R1A, RRAD, ABCC1, SPRING1, HDHD2, ALPK3, UBFD1, POLR2E, NPIPB12, DLG4, FKRP, GPHN, BCL11B, RAB2B, GSG1L, SRXN1, ALG12, JPH4, MBD2, MBTPS1, MADCAM1, CAMTA2, BEX5, MPPE1, MED26
Column: elife-70779-fig8-data2.xlsx-Raw_enrichment_results-Unnamed_1082
Caption: of the adjusted p-value of each term. See also Figure 8—source data 1 and **Figure 8—source data 2**  Enrichment results of the genes in the consensus module (colored ‘turquoise’)

Genes (201): TMEM38A, CSRNP2, EXOSC6, SLN, NTRK3, GLS2, NIP7, TM6SF1, CACNA1I, REM2, AKAP1, ATP6V0C, RNFT2, IL11, BEGAIN, POLR3E, PNMA6F, MAGED1, SGSH, WDR4, MOV10L1, B9D2, IDS, PSMD11, JMJD6, REPS2, TSHZ2, PI4KA, BMERB1, SPTBN4, DCTN5, PPP5C, IFFO1, NEXMIF, SGSM2, BRSK1, BRI3BP, TMEM200C, ZNF91, ESRRB, GPRASP1, HSP90AA1, DBF4B, ADSL, DIAPH2, DTX1, CELF5, ZNF610, SYNDIG1, PPP1R3E, SARM1, LANCL3, ZNF541, SLC5A3, RBFOX3, B4GALT6, STEEP1, NDRG3, TOMM40, ZNF559-ZNF177, YBX2, CYB561, PCDH19, IL17RA, P2RX6, HNRNPL, ZNF628, GSPT2, RANGAP1, SLC9A5, TIMM22, VN1R1, XRCC1, MAP1S, FAM110A, ZNF174, MEI1, SBK1, GEMIN7, UTP14A, NTHL1, ZNF675, MARK4, NOMO3, LYPD5, SIN3B, PTMS, PIK3R2, MCOLN1, CORO2B, BAIAP3, AP5S1, PTPRA, SRSF6, ZNF285, ELAVL1, FTCD, FIGNL2, LYLDT1, LRRC28, ZFP3, RAD51D, FBXO22, B3GLCT, KLHL13, CACNA1F, ST8SIA3, ELK3, CYP46A1, TOX4, CPNE6, NYNRIN, ZNF41, PDZD4, RPA1, MYCBP2, JAG2, FLCN, ARHGAP35, TIMM29, GFOD2, PGP, TP53RK, ENO2, CLTCL1, LPCAT4, CCNA1, TMEM121B, R3HDM4, PRRT2, SLC9A7, C12orf75, KCNC3, HS3ST3B1, MOCOS, HCN2, DNMT3B, ZNF574, GRIK5, EPX, AFG3L2, RUNDC1, STRN4, DPF1, MEIOB, PDXK, EIF2S1, GALR3, FAAP24, CUX2, KRTAP5-8, ZSCAN29, PKMYT1, TMEM184B, DKC1, CSNK1G1, GCH1, CA7, CHGA, NUMBL, SCAF1, CES5A, DNAJA3, MISP, KCNJ4, CEP76, RND1, VAPA, ATP6V0A1, REX1BD, CBARP, CDC25B, GPR68, KDM5D, RITA1, DEF8, DYM, NPIPA9, RNF215, KCTD4, FOXK2, ZNF528, OTUB2, CARM1, VPREB3, HSDL1, PABPC1L2A, RETREG3, MYADML2, LIG4, ELAC2, EIF4ENIF1, ABCA3, CITED1, EEF2, VPS39, BTBD6, ZXDB, PITPNM2, CKMT1A, MYO5A
Column: elife-70779-fig8-data2.xlsx-Raw_enrichment_results-Unnamed_1083
Caption: of the adjusted p-value of each term. See also Figure 8—source data 1 and **Figure 8—source data 2**  Enrichment results of the genes in the consensus module (colored ‘turquoise’)

Genes (199): VAT1, OBI1, NKRF, CBX8, NOTUM, ZSCAN2, GPR162, PCDH19, ZNF426, NUAK1, RAB3A, DDX24, SYN1, MNT, BLCAP, COX10, TMEM185A, PRKCB, FOSB, RNPS1, THAP11, ZNF534, DET1, CYP24A1, REM2, SEC14L4, GAREM1, SLC25A17, TMEM74B, ATP6AP1, CBARP, ACE, RBP5, PANK2, ZNF223, TERF2, CCNF, GARIN5A, PRMT1, MED9, PTGES3, NECAB3, CLDN6, TMEM191C, KCNN1, RAB40B, STXBP6, COASY, DBNDD1, AACS, CDIP1, SREBF2, KCNJ4, PANX2, GPATCH1, DCAF11, IRGQ, FKRP, GEMIN7, UPB1, FTSJ1, ZNF416, ENTPD6, KCTD13, WDR76, PIF1, ADAMTS10, ZNF106, PIANP, GATD3, TMEM59L, SLC35F2, ABR, NAP1L2, NEDD4L, MAGED4B, TUBGCP4, AVP, ZBTB7A, ATP2B3, CCDC106, SERPIND1, MOAP1, MYO16, MYADM, NAPG, PKD1, AMER1, RINL, SIAH3, DEDD2, FKBP11, TSPOAP1, JOSD1, DLK1, PTPRM, PNMA8A, GNAO1, ADAD2, MFSD11, TOX2, KANSL2, PGRMC1, UNC119, MAGEE2, SYNGR3, PLPPR3, PITPNM3, ZNF180, SLC16A8, FGF22, CELF4, MAGED1, PPP1R3F, OCEL1, CEP76, NEURL4, DDX54, ATP6AP2, GPRASP2, MYZAP, RRAD, SULT1A2, ABCC1, POU6F1, ATP1A3, UNKL, IL11, KRTAP5-9, RFPL2, ZNF675, ELAVL1, TMEM121B, ACVR1B, MPP1, CRIP2, AP5S1, ZNF839, SPINT2, ADAM11, NLE1, SEPTIN5, GJD2, FBXO27, EML1, CDR2, MYO5B, SULF2, ZNF549, SIN3B, ZSWIM9, FRY, UBE2S, WDHD1, FZR1, NPIPA7, SLC22A17, NAPA, ZNF681, CHIC1, ZNF597, PPP1R37, TUBG1, BRAP, RBM23, SLC25A15, PKNOX1, PLBD2, SEH1L, CCDC88C, NUMBL, ZC3H7B, CSTF2, EFNA2, TMEM229B, IRF2BPL, RAI2, CDK5R1, ZNF286A, CERS3, RTN4RL1, HRK, SLC25A14, EGLN2, RNF43, CDK17, CHAF1B, PDPK1, PCNT, NUDT14, PEX26, YIPF2, AARS1, SLC26A11, SMARCA4, MTRFR, MCHR1, DNAJA4, LRRC36
Column: elife-70779-fig8-data2.xlsx-Raw_enrichment_results-Unnamed_1084
Caption: of the adjusted p-value of each term. See also Figure 8—source data 1 and **Figure 8—source data 2**  Enrichment results of the genes in the consensus module (colored ‘turquoise’)

Genes (201): IL17RA, ARG2, IFT38, MBD1, ZNF726, ZIK1, CLCN7, EVL, NOB1, UBE2L3, SBNO1, RAB3D, HTR2A, DOC2A, SGSM1, SLC4A8, HECTD4, APAF1, ABCA3, MGRN1, WDR88, KRABD4, SEH1L, SLC16A2, UBR7, KBTBD6, TRIM69, CCR10, RBM23, NDFIP2, CATSPERG, U2AF1, PPP1R37, GDAP1L1, FBXO27, GSK3A, ARMCX1, LGMN, CLSTN3, KLHL26, BTBD6, KCNB1, AZU1, DDX10, CACNB3, TMEM132C, CLUL1, TAMALIN, IPO4, ZNF317, SLC43A2, JOSD1, TM2D3, SEPTIN3, MAGED4B, SORD, CRABP1, POLR3B, ZNF526, KL, CREB3L3, ZC3H12B, CALM3, GRP, ZNF416, LRRC57, ZNF845, PPP6R2, SYN3, UPF3B, PTMS, ASB12, USP31, DNAJB7, PIK3R2, FBXO34, RITA1, RAB26, ZNF681, ZSWIM9, EFTUD2, PVR, GNB1L, FKBP1A, DESI1, TIMM29, DPH1, SLC9A5, TUBA8, LZTS3, EFNA2, ZNF592, AP2B1, PPP4R4, RNF121, CBX4, ASPDH, MFSD12, PRIM1, ASXL3, GLCE, MAP1LC3A, GDI1, BABAM1, GRIK5, SLC35E4, TEDC1, GNAL, PALM, PNMA3, SIM2, RNF24, TMEM184B, PNCK, RAB12, SEPTIN6, CIPC, SNAP29, GDE1, CPT1C, P3H3, VSTM2B, ASIC2, VSTM2L, MTFMT, CACNG3, PYGB, ARF3, TEDC2, AP1G2, DOK5, ALDH1A2, AIRE, BRCC3, AMFR, PIGS, RNMT, BEX1, ADAMTS10, UBE2S, RAI1, USP27X, MAGEE1, RETREG3, HS3ST3B1, MESP1, TP53BP1, KIAA0753, DBNDD1, SLC25A17, EGLN2, SPRING1, ARHGAP36, WFDC1, DNAL4, KCNH6, RLIM, APC2, OPA3, DOC2B, TNK1, PGS1, ZNF235, CDIN1, ZNF628, TMEM35A, PANK2, NTHL1, TTC19, EPN1, TRAF3, EDC4, MTMR4, ST3GAL2, FAM156A, RAC3, ARL4D, HSD11B2, FLYWCH1, KCNN4, RTL1, PRMT5, RAP1GAP2, LRFN1, ZNF213, IRS2, RNF43, B9D2, ARK2N, MARK4, SHFL, FBXW8, OCEL1, CACNG8, SULT1A1, ELK1, SCML2, ENDOV, NOVA1, TMEM143, PORCN
Column: elife-70779-fig8-data2.xlsx-Raw_enrichment_results-Unnamed_1085
Caption: of the adjusted p-value of each term. See also Figure 8—source data 1 and **Figure 8—source data 2**  Enrichment results of the genes in the consensus module (colored ‘turquoise’)

Genes (199): SMARCA4, RNFT2, DGCR6, ZNF726, RPH3A, ZKSCAN2, RRP1B, ATP6V0C, DDX28, CCDC106, EBP, NBEA, KBTBD7, B9D2, CCDC47, MEAK7, EXOSC6, CRTC1, CFAP410, SLC7A8, SELENOV, CANT1, RELCH, ZIK1, LRRC4B, ZDHHC22, SPATA2, EXOC3L2, ATP1A3, GSK3A, ERCC2, ZNF331, SYNGR4, THUMPD1, TRAP1, PKD1, GPRASP1, TMEM191B, LOC122526780, ATRX, DUSP3, LARGE1, G6PD, NPTXR, CHGA, ZNF628, CDKL5, HAUS2, MISP, GGN, RNF113A, TBC1D16, NR4A1, DNAAF9, DUS1L, SLC35F4, PIP5K1C, PDZD4, TMEM132E, GLT1D1, ZNF559-ZNF177, GNB3, RILP, HSP90AA1, TMEM143, RND1, CENPV, TUNAR, GMPR2, ADRA1D, PLBD2, NLGN2, NEXMIF, P2RX5, ARHGDIG, SREBF2, TIMM50, EARS2, GGNBP2, UNC79, DDA1, ARHGEF7, STK26, GLYR1, RRP7A, TTC19, PJA1, CHRNA5, PRMT5, UPF3B, AP2A1, DRG2, P2RX6, EIF3C, TUBG1, PWWP3A, CHMP1B, MED16, ARK2C, YPEL1, PLK5, RIC8B, HLCS, NPIPA7, WNT10B, OSBP2, CASKIN1, MAGED2, HOMER3, RPH3AL, ELAVL3, MAPK8IP2, RAB3A, ANKS1B, ALDOC, PPM1E, PNMA6A, FSD1, SLC9A7, GRK3, ACVR1B, ZNF667, ZFY, ZNF519, RORA, ICAM5, MEIS2, LRRC36, TTI1, MESP2, MBOAT7, PEX26, MAPK8IP3, SGSM2, DOC2B, ZNF317, SKA1, NIPA2, DUOX2, CRIP2, VSTM2B, JPH4, ATP6V0D1, LPIN2, SLC2A14, QPCTL, ZC4H2, ABHD8, GPR162, ZNF263, KREMEN2, RALBP1, COCH, TLCD3B, CIC, ZNF233, PDCD7, ZNF530, SLITRK1, TOMM40, DDX55, NANP, TESC, PDYN, DEGS2, ST13, RTL10, ZNF630, SERINC3, C19orf12, CCNF, ALPK3, AURKA, NUDT10, DACT3, ZNF222, NPTX1, NMT1, C11orf87, TIMM8A, SDR9C7, KCNJ4, KIF23, L3MBTL2, VAC14, PDE2A, SUCLA2, NLRC3, MAP1A, FAM156A, RDH11, NOL4, ZNF574, AMN, LRP3, GGT7, SORD, PTGES3L, NUP93
Column: elife-70779-fig8-data2.xlsx-Raw_enrichment_results-Unnamed_1086
Caption: of the adjusted p-value of each term. See also Figure 8—source data 1 and **Figure 8—source data 2**  Enrichment results of the genes in the consensus module (colored ‘turquoise’)

Genes (199): TPM1, AARS1, ZNF839, EID2B, USP10, FTSJ1, SLC32A1, SPRED3, PGAP6, MAPK1, PLK5, ABTB3, KCNK15, ESRP2, STRN3, PDXK, REXO1, FKBP11, TOM1, MPPE1, GTPBP3, SLC39A6, MATK, TRPM2, C1GALT1C1, SPC24, SYT3, SMIM45, MOAP1, ZNF574, NUDT15, IKBKG, UBXN6, PDPK1, ARVCF, ACR, XKR7, CLPTM1, ZNF48, TMEM132D, ZDHHC15, CARMIL3, ZNF562, AFG2B, MPP3, ADCY9, MED31, FOSB, POLR2A, ATRN, ARHGEF17, PPP1R3E, BLTP3B, ASB2, PRNP, FAHD1, RUNDC1, TMEM63C, TGM1, RAB26, NAGPA, DET1, AR, MNT, DHRS11, LENG9, TRIM37, ZNF285, ARHGAP20, RMC1, USP5, ZNF530, SELENOV, ZNF653, HDX, TTLL1, VPS53, TRAP1, DGCR2, HS6ST2, LIAT1, CHRNA3, GSS, SSBP4, POLR1G, SYNGR4, PDHA1, UBFD1, VAPA, ZNF223, HS3ST4, ATF5, BCAS4, ARMH4, SPRING1, TEDC2, ACBD4, TBC1D25, FASN, MAGEL2, DDX3Y, NPIPA9, LBHD2, ST8SIA5, CALB2, TNFRSF11A, RAB9B, PIN1, EPN1, GPRASP2, GDPGP1, STRN4, DUOX2, GPI, SGSH, NUDT11, L1CAM, BOLA2, R3HDM4, SPRED1, MLST8, MYADM, NALF2, CAMKK1, FLOT2, CBX8, CCR10, DCC, TEDC1, SLC7A8, DGCR6, P3H3, CIC, PKMYT1, TAMALIN, ATP1A3, TEX29, ESCO1, PPIP5K1, DTX1, MAB21L1, CCDC106, C19orf12, CCNE1, RHOXF1, WDR25, ARL2BP, DMWD, HACD3, MYO15A, LIG3, SLITRK5, DGKH, RPA1, CARMIL2, TRO, LRRC49, TAC3, TMEM62, CENPV, RAE1, CCDC92, FGD1, ZNF551, ARMCX1, TIGD7, DEDD2, CBX6, CYTH2, DYRK1A, PAFAH1B3, ACTN1, CBX7, ZGLP1, JOSD1, PLPPR3, GH1, HSD11B2, TMEM191C, DRG1, BAIAP2, KRT86, C14orf132, ZNF287, SUGP2, CDK16, HOMER3, REXO5, MAGEE2, ZFP28, HRK, TUBA8, ZC3H7B, STK35, DDN, FBXO21, PNMA6F, SEZ6L, SLC2A3
Column: elife-70779-fig8-data2.xlsx-Raw_enrichment_results-Unnamed_1087
Caption: of the adjusted p-value of each term. See also Figure 8—source data 1 and **Figure 8—source data 2**  Enrichment results of the genes in the consensus module (colored ‘turquoise’)

Genes (201): GEMIN4, DLG3, CSNK1D, SHFL, OR2C1, CNTNAP1, PJA1, MAGED2, FDX2, PPM1F, PRR19, RHEBL1, NPTXR, MYPOP, ZNF780B, ZCCHC18, EIF5, ZNF229, NR4A1, ZSCAN5B, ARMCX3, THAP10, DACT1, ECSIT, ATP2A3, HDHD2, CKMT1B, UBQLN2, KRT8, MAGEE2, KLF16, UBE2L3, ZNF574, RYR1, DYRK1B, CFAP119, RAB3D, ASPHD2, SLC35D4, TMEM145, DCLK1, PARD6A, RAD51D, TMX3, NKPD1, RABGGTA, SGSM2, SULT1A4, UNC13A, SLC26A11, MAGEE1, DZIP1, PRDM15, SHANK1, MPP2, SLC23A2, OCRL, NGB, NPAS1, ALKBH5, ZNF526, TEF, VAT1, TRMT6, RIMS4, GALNT16, GSG1L, EPN1, USP11, ZNF711, ZNF287, CBX7, SLC22A17, FOXJ2, TRAF3, TBC1D24, OTUB2, TTC39C, ZNF74, PRDM4, DGCR2, LMTK3, FBXW8, FOXRED2, DHRS13, LDAF1, MED16, GATD3, GDE1, GSKIP, ACTR5, MCAT, CX3CL1, SIK2, FOSB, MOCOS, ARF3, CACNG4, GRIN2D, ZNF774, PLCXD1, DCAF12L2, MAP3K14, MMP24OS, DUSP14, KCNC3, CLDN6, KISS1R, PRKCB, SMG8, ZNF470, CLTCL1, MESP1, TIPE1, SHF, KSR2, ZFR2, CCNE1, MAP2K1, PMEPA1, TSHZ3, KIF3B, CCNDBP1, CCDC144A, FAM168A, ZNF667, ATP2B3, SNRPN, DGCR6, CA12, PHLPP2, OPA3, DLK1, SH3KBP1, RAB11FIP3, MAGED4B, PLA2G15, RASGRF1, NAPG, PORCN, ATP6AP1, CPNE6, PAFAH1B1, ZNF134, CYTH2, ARMC6, GPRASP3, NOP56, FNDC3A, ADISSP, SENP3, ENO2, PGP, RIMBP2, NAB2, RNFT2, ZNF154, ENOX1, ADCY9, ELL, MPP1, SYNGR1, CASKIN1, PPP1R3E, AFG3L2, GDPD1, GNB3, ARHGDIA, PCSK1N, CORO7, KIAA0513, NLRP2, DEDD2, ST3GAL2, MEIOB, VPS53, DDX54, ST8SIA3, ZG16B, ADNP, SLC30A4, ALG1, UBR7, HPRT1, ACTR6, AP4S1, CACNG7, SOX1, ZNF180, NOS1, ATP6V0D1, EIF4ENIF1, REXO1, SEPTIN3, CBX4, SUMO3, C17orf100, NIPA2, TSLIG3B, GNAL, PDCD2L
Column: elife-70779-fig8-data2.xlsx-Raw_enrichment_results-Unnamed_1088
Caption: of the adjusted p-value of each term. See also Figure 8—source data 1 and **Figure 8—source data 2**  Enrichment results of the genes in the consensus module (colored ‘turquoise’)

Genes (203): ANO4, FOXK2, ZMYM3, GNB1L, SNURF, ZNF671, PABIR2, NOP9, SLX9, AP1G2, WFDC2, GLOD4, MNT, GDI1, TBC1D3L, ENDOV, PIGQ, ZNF551, FLYWCH1, KSR2, GSE1, F7, ZSCAN5A, SLC25A42, ICAM5, SLC22A17, GNAZ, THUMPD1, TMX4, ANKRD34C, RITA1, CKMT1A, CSDC2, SPHK2, CTCF, TUBA1B, NALF2, KRT86, NECAP1, HPS4, MAP7D2, PGK1, SOHLH2, CACNG3, UNC45A, PVR, SLC7A6, SMIM17, FBXL19, SBK1, ATCAY, POLR2E, MAP1S, SEZ6, NEDD4L, POLR2C, ANGPTL6, TSC22D3, RAP1GAP2, TRMT2B, AIRE, HERC1, SRP54, SERP2, CTIF, DNMT3B, LMTK3, GDPD1, GARIN5A, PRR14L, WNT10B, ARMCX2, DEDD2, PVALB, TMED8, NBR1, LCTL, SLC35A2, NXPH4, DESI1, OPA3, MMP17, GSK3A, RMC1, CABYR, ZSCAN29, MLST8, TFF3, USP5, INSL3, ZFP28, ZNF213, IL34, AMN, GEMIN4, HS6ST3, ZNF41, EBP, SPIN3, PDE4A, VRK1, ASMTL, CSNK1G2, SGSH, OCRL, FHOD3, DOK6, PTPRA, DAAM1, PTPRS, CACNG8, WSCD2, CCDC144A, ZNF821, PPP1R16B, CDR2, PSMC4, CDC25B, VAPB, ZNF180, PLPPR2, QPCTL, RAB6A, NLE1, PNCK, EFNB3, LSM12, KLF16, CRYM, FDXACB1, SYNGR3, DDX24, MIEF2, SSTR2, RAB39B, CLTCL1, MAP3K10, YPEL2, SCARB1, MMP24, MAFG, SEPTIN5, BEX1, ASGR1, MGAT3, CHMP1B, PLD6, CTXN2, CEP76, RPS6KA6, CRHR1, TMEM186, REX1BD, NOVA2, TRMT61A, ZNF181, ATP6V0C, CAPN12, SYNGR1, GNAL, RTL1, YPEL1, TSHZ3, FAM156A, KCNJ14, MEGF8, DNAJA3, UBE2G1, TRO, SLC39A9, RDH13, ANKRD27, TESC, NR2E3, BECN1, PACSIN2, GFOD2, RASGRP1, KRT18, RFC5, HRK, MESP2, UNC79, R3HDM4, BBC3, ZNF582, UTP14A, MPPED1, SLC30A4, DCAF11, TUBGCP5, ZNF174, CDADC1, CDS2, CORO7, NPIPB12, BLOC1S3, KLK7, RBP5, MOCS3, ZNF441, SCARF2, RNPS1
Column: elife-70779-fig8-data2.xlsx-Raw_enrichment_results-Unnamed_1089
Caption: of the adjusted p-value of each term. See also Figure 8—source data 1 and **Figure 8—source data 2**  Enrichment results of the genes in the consensus module (colored ‘turquoise’)

Paper: PMC9005191 (part 97 of 167)
